Paper: PMC10076519 (part 1 of 2)
Gene lists read by software from the paper's tables and supplementary files (Rummagene). Names were converted to human gene symbols, whatever the organism studied; row order is not kept.

Column: 41467_2023_37381_MOESM7_ESM.xlsx-cMAP_genelist-Supplementary_Data_6
Caption: in C/EBPα-overexpressing cells and downregulated in CEBPA KD cells and C/EBPα-p30-overexpressing cells (Supplementary Data **6**)  Supplementary Data 6
Genes (20): ABHD17C, ADA2, BLK, C2orf72, CD9, CDC42EP1, CLEC12A, CLSTN2, CX3CR1, CYBB, FYN, IGSF10, NAV1, NTSR1, P2RX7, S100A8, SV2B, SYT11, TKTL1, TOM1L1

Column: 41467_2023_37381_MOESM7_ESM.xlsx-cMAP_genelist-Unnamed_1
Caption: in C/EBPα-overexpressing cells and downregulated in CEBPA KD cells and C/EBPα-p30-overexpressing cells (Supplementary Data **6**)  Supplementary Data 6
Genes (128): ADCY2, ADGRE1, ADGRE3, ADGRG3, ALOX5AP, ANXA3, APOBEC3A, AQP9, AREG, ARG1, ARHGAP24, ARHGEF5, BASP1, BCL6, BHLHE41, BMX, BPI, BTNL8, C5AR1, C5AR2, CA4, CAMP, CDA, CEACAM1, CEACAM3, CEACAM4, CEACAM6, CEACAM8, CHI3L1, CHST15, CKAP4, CLEC4E, CRISP3, CRISPLD2, CRYGD, CSF1, CSF2RB, CSGALNACT1, CXCL1, CXCR2, CYP2B6, CYP4F3, DAPK2, DEFA4, DHRS9, DIRAS3, DNAJC6, DYSF, ENPP4, F5, FBN1, FCAR, FCGR3B, FFAR2, FGR, FOLR3, FPR1, GATA1, HBD, HK3, HOOK1, HOXB5, HOXB7, HOXB8, HOXB9, ICAM1, IGF2R, IL18RAP, INHBA, ITGB3, KCNJ15, KCNJ2, KIAA0513, KLF5, KYNU, LAMA5, LCN2, LGALSL, LILRA5, LTF, MANSC1, MARCKS, MEGF9, MGAM, MMP25, MMP8, MMP9, MPL, NCF2, NFIX, NINJ1, NLRP2, OLR1, ORM1, P2RY13, PADI2, PADI4, PGLYRP1, PLBD1, PLS1, PPBP, PRSS21, PRUNE2, PTX3, S100A12, S100A8, S100P, SELP, SERPINB2, SIGLEC5, SIRPB1, SLCO4C1, SPRY2, ST6GALNAC2, STEAP4, SYNE1, TAL1, TCN1, TFR2, THBS1, TNFAIP2, TNFAIP6, TNFRSF10C, TPD52, TUBA4A, VENTX, VNN2, ZC3H12A

Column: 41467_2023_37381_MOESM7_ESM.xlsx-cMAP_genelist-Unnamed_2
Caption: in C/EBPα-overexpressing cells and downregulated in CEBPA KD cells and C/EBPα-p30-overexpressing cells (Supplementary Data **6**)  Supplementary Data 6
Genes (113): ABCB1, ADAM19, ALDH1A1, ALOX5AP, AMPD3, ANK1, ANXA3, APOBR, ARG1, ARHGEF12, ASAP1, BASP1, BCL2A1, BCL6, C5AR1, CASS4, CCR1, CD163, CD1D, CD300A, CD48, CEACAM8, CHST15, CLC, CLEC7A, COTL1, CR1, CSGALNACT1, CTSS, CYTH4, DAPK2, DHRS9, EPX, F5, FCAR, FCER1A, FCGRT, FGL2, FGR, GSAP, HK3, HOMER2, HOOK1, HPGDS, IFI44L, IL10RA, IL1RN, IL6ST, INHBA, IPCEF1, IQSEC1, ITGAM, ITGAX, ITGB2, ITGB3, KAT2B, KCTD12, KLF7, LCN2, LILRA1, LILRA2, LILRA5, LILRB2, LILRB3, LILRB4, LPCAT1, LRP1, LST1, LTB, MEFV, MN1, NDRG2, NPL, OAS3, OGFRL1, OLR1, P2RY13, PADI2, PADI4, PHACTR1, PLCB4, PPFIA4, QPCT, RAB27B, RBM47, RBPMS, S100A9, SCRN1, SH3BP5, SIGLEC9, SIRPB1, SLA, SLC15A3, SLC38A1, SLC8A1, SPON1, SPTB, STEAP4, SYNE1, SYNE2, TAL1, TCN1, TFEB, THBS1, THEMIS2, TNFRSF1B, TRPS1, TUBB1, VCAN, VCL, VNN2, ZAP70, ZNF318

Column: 41467_2023_37381_MOESM7_ESM.xlsx-cMAP_genelist-Unnamed_3
Caption: in C/EBPα-overexpressing cells and downregulated in CEBPA KD cells and C/EBPα-p30-overexpressing cells (Supplementary Data **6**)  Supplementary Data 6
Genes (64): ANXA3, ARAP3, ARG1, ARHGAP24, ASAP1, BCL6, BEX1, BPI, BST1, CAPN3, CEACAM1, CEACAM6, CEACAM8, CKAP4, CLCF1, CLEC5A, COL17A1, COL7A1, CORO2A, CPNE3, CSF3R, CSTA, CYP4F3, DEF8, DPEP3, F5, FCAR, FOLR3, FSTL3, GALNT3, GCA, ICAM1, IL1R2, INHBA, IQSEC1, IRF4, KLF5, LCN2, LTF, MAST3, MGAM, MMP8, MXD1, MYO1F, NADK, OLR1, PADI2, PADI4, PDE4B, PGLYRP1, PLBD1, QPCT, RAB27A, RGCC, S100P, SERPINB10, SIGLEC1, STX11, TCN1, TNFAIP6, TOM1, TREM1, UGCG, WIPI1

Column: 41467_2023_37381_MOESM7_ESM.xlsx-cMAP_genelist-Unnamed_4
Caption: in C/EBPα-overexpressing cells and downregulated in CEBPA KD cells and C/EBPα-p30-overexpressing cells (Supplementary Data **6**)  Supplementary Data 6
Genes (90): A2M, ANXA3, ARG1, ARHGAP24, ARHGAP6, ASGR2, BEX1, BPI, C1QA, C1QB, CAMP, CCR2, CD163, CD1C, CD1D, CDA, CDKN2B, CEACAM1, CEACAM6, CEACAM8, CLEC5A, COL17A1, CPM, CYP1B1, CYP27A1, DEFA4, DOC2B, DPEP3, EPB41L3, EPHA4, FBP1, FCER2, FGD2, GPNMB, HK3, HOOK1, HOXB9, HP, IFI30, IL1R2, IL1RN, INHBA, KCNC3, KCNE1, KCNJ2, LGALS2, LILRA3, LRP1, LTF, MAFB, MARCO, MECOM, MMP8, MYO7A, OLR1, ORM1, PCOLCE2, PCSK5, PDK4, PECR, PGLYRP1, PID1, PKP2, PLBD1, PPFIA4, PTK2, PTPRM, RAB11FIP5, RCN3, RGL1, S100A12, S100A8, S100A9, S100P, SASH1, SCML1, SERPINB10, SIGLEC1, SIGLEC7, SKAP1, SLC28A3, SLC6A12, SPON1, SYCP2, THBD, THBS1, TNNT1, VCAN, VSIG4, WNT5B

Column: 41467_2023_37381_MOESM4_ESM.xlsx-pathway_gene_lists_in_MV-4-11-Supplementary_Data_3
Caption: To determine whether C/EBPα activation leads to FLT**3**  Supplementary Data 3
Genes (278): ACKR2, ACSS1, ADA2, ADAM11, ADAMTSL4, ADM2, AFAP1, AHNAK2, AKR1C2, ALDH1L2, ALDH2, ALDH7A1, ALOX12, ANKH, ANKRD22, ANPEP, AOAH, AP1S3, APOL6, ARAP3, ARHGEF10, ASGR1, ASNS, ASS1, AXL, B3GNT5, BARX1, BASP1, BCAT1, BCL11A, BEAN1, BEND6, C17orf113, C19orf38, CACNA1E, CBS, CCDC149, CCDC170, CCL2, CCND1, CCR5, CCR6, CD52, CD59, CD70, CD84, CDC42BPA, CDH15, CDR2L, CEACAM4, CEBPE, CEMIP2, CES1, CFD, CHAC1, CHCT1, CLEC10A, CLEC12A, CLEC4G, CLMN, CNKSR2, CORO2A, COXFA4L2, CPNE7, CPS1, CREB5, CRYBG1, CSF2RA, CSF3R, CSMD3, CTDSPL, CTH, CTSG, CTSH, CTSW, CUTA, CX3CR1, CXCR3, CYBB, CYP1B1, DDIT4, DGKA, DLX2, DNASE2, DUSP4, ECI2, EGR3, ELANE, ELOVL3, ENC1, ENOX1, EPB41L2, ERFE, F13A1, FAIM, FAM111B, FCER1A, FHL3, FLRT1, FOXP3, FXYD6, FYB1, G0S2, GASK1B, GBP4, GBP5, GIPC3, GLB1L2, GLIPR2, GNAI1, GPAT3, GPR162, GPR65, GPT2, GRB10, GRID1, GRIN3B, GSDME, GSTM2, GYPC, HCN2, HCST, HOMER3, ICAM3, ID1, IFIT3, IFITM3, IGFBP2, IGLL1, IL1B, IL1RN, IL2RB, INKA1, INSIG1, IQSEC2, IRS2, ITGA2B, ITGB5, JAK3, JDP2, KASH5, KCNE1, KCNG1, KCTD12, KHDRBS3, KIF17, KIF26A, KIT, KLF4, KSR1, LACC1, LAMC1, LONRF3, LPO, LRRC61, LRTM3, LY9, LYZ, MAGED1, MAP1LC3A, MARCHF9, MCF2L2, ME3, MEI1, MGST1, MLC1, MMP17, MMP25, MNDA, MPZL2, MTURN, MX1, MYO1D, MYO7A, MYOF, NAV3, NEO1, NFE2, NIBAN1, NKX3-2, NLRP12, NOS3, NPAS1, NT5M, NTSR1, NXN, OAS1, OAS2, OCIAD2, OCSTAMP, OLFML3, OLIG1, OSCAR, P2RX5, P2RX7, PAPSS2, PCK2, PCLO, PDGFA, PELI2, PERP, PHGDH, PHLDA1, PIR, PLAC8, PLEKHH3, PLS3, PRAM1, PRDM16, PRRT4, PRSS57, PRTN3, PSAT1, PSTPIP1, PTAFR, PTGER1, PTPN14, PTPRU, RAB37, RAP1GAP, RBFOX2, RET, RGL1, RGL3, RGS18, RNASE2, RNASE3, RPS6KA2, RRM2, RTL5, RYK, S100A8, S100A9, S1PR3, SCML1, SH3KBP1, SHISA8, SIGLEC1, SIRPB2, SIX1, SLC22A16, SLC28A3, SLC2A5, SLC6A9, SLC7A11, SMIM14, SOWAHD, SPNS3, ST3GAL6, STS, STYK1, SULT1A3, SYNGR1, SYT2, SYTL1, TCAF1, TCF23, THBS4, TIMP3, TLR6, TMEM204, TNFRSF13C, TOX2, TRIB3, TSHZ3, TSKS, TSPAN33, TTC16, VIT, WDR38, WIPI1, ZBED3, ZFP36L1, ZNF385C, ZNF541, ZNF607, ZNF804A, ZNF821

Column: 41467_2023_37381_MOESM4_ESM.xlsx-pathway_gene_lists_in_MOLM-13-Supplementary_Data_3
Caption: To determine whether C/EBPα activation leads to FLT**3**  Supplementary Data 3
Genes (130): ADAM28, ADAMTS2, ADCY6, ADGRE1, ADGRG1, AGRP, AKR1C3, ALDOC, ALOX5, ANKRD22, ANOS1, ANXA1, APLN, ARHGEF10L, AZIN2, B4GALNT3, BCL2A1, C19orf38, C1orf21, C1orf54, CACNA2D1, CATSPER1, CAVIN1, CCDC74A, CD14, CD209, CD3D, CD52, CD86, CD9, CDA, CERS4, CKB, CLU, COL4A1, COPZ2, CX3CR1, CXCL16, DNAJB5, DOK4, DUSP4, ECSCR, FCER2, FCGR2B, FCGR2C, FGR, FLT1, GIMAP8, GPNMB, GPR162, HAVCR2, HCST, HK3, HMOX1, HP, HPSE, HSD11B1, ID1, IFI6, IGLL1, IL1B, IL33R, ITGAM, ITGAX, ITGB7, KREMEN1, LDHD, LGALS2, LILRB2, LIPG, LMNTD2, LMTK3, LRP1, LY96, MARCO, MCEMP1, MEFV, MMP19, MMP2, MMP9, MNMIP1, MYORG, NAGS, NCF2, NEDD4L, NOX5, NPIPB11, OLIG1, OLIG2, OLR1, P3H3, PGBD5, PKIB, PLAAT3, PLEKHA7, PNCK, PROCR, PTAFR, QPCT, RETN, RGS3, RHOH, RIN2, RIPOR2, SCIMP, SEMA6B, SERPINA1, SERPINE1, SIGLEC11, SIGLEC16, SLAMF7, SLC44A2, SLC6A8, SPACA6, SULF2, SYNPO, TFAP2C, TGM2, TJP3, TMEM158, TMEM255A, TMEM273, TMEM45A, TNFRSF10C, TNNI3, TNNT1, TPST1, TREM1, VWA1, VWA5A

Column: 41467_2023_37381_MOESM9_ESM.xlsx-anotation_of_pathway-Supplementary_Data_8
Caption: reversing (low score) or mimicking (high score) expression signatures with the input genes (Fig. **8**)  Supplementary Data 8
Genes (624): AAAS, AAMP, ABHD12, ABHD14A-ACY1, ABHD17A, ACO2, ACOT7, ACTG1, ACTN4, ACY1, ADAM15, ADAP1, ADISSP, ADRM1, AGPAT2, AGT, AGTRAP, AHCY, AKAP9, AKR7A2, ALDOA, ALKBH7, ALYREF, ANAPC11, ANKRD12, ANXA11, AP1B1, AP1M1, AP2A1, AP2S1, APEH, APRT, ARF1, ARF5, ARHGDIA, ARL2, ARL6IP4, ARMC6, ARPC1B, ASF1B, ASPM, ASS1, ATAD3A, ATM, ATP5F1D, ATP6AP1, ATP6V0C, ATP6V0D1, ATP8B4, AURKAIP1, B3GALT6, B3GAT3, B4GALT2, BACC1, BANF1, BBLN, BCAP31, BCKDHA, BCKDK, BDP1, BEST1, BOP1, BRCA2, BSG, BTBD2, C8orf82, CAPG, CAPN1, CAPNS1, CASP8AP2, CCDC124, CCDC14, CCDC18, CCDC85B, CCDC86, CCP110, CD151, CD320, CD63, CD74, CD81, CDC20, CDIP1, CDIPT, CDT1, CEBPA, CEBPB, CEBPD, CENPB, CENPE, CENPM, CFD, CFL1, CFP, CHCHD10, CHCHD2, CHID1, CHLSN, CHMP1A, CHMP6, CHORDC1, CHPF, CITED4, CLN6, CLPP, CLPTM1, CLTA, CLTB, CLUH, CNN2, COMT, COPE, CORO1A, CORO1B, CORO7, CORO7-PAM16, COTL1, COX20, COX5A, CRIP1, CSK, CSRP1, CST3, CSTB, CTSD, CTSG, CYB5R3, CYBA, CYC1, DBN1, DCPS, DCTPP1, DCXR, DDT, DDX39A, DDX49, DDX54, DENND1B, DGKH, DMTF1, DMXL1, DNAJB14, DPM2, DPP7, DUS1L, DUS3L, ECH1, ECHS1, ECI1, ECSIT, EEA1, EEF1A2, EEF1G, EEF2, EFHD2, EHD1, EIF2AK2, EIF3F, EIF3G, EIF4EBP1, EIF5A, ELAC2, ELANE, ELOF1, ENDOG, ENO1, ENO3, EPM2AIP1, EPN1, EXOSC4, EXOSC5, FAM174C, FAM234A, FAM89B, FARSA, FBXL15, FBXL19, FBXL6, FBXW5, FCGRT, FERMT3, FIBP, FKBP8, FNDC10, FPGS, FRAT2, FTH1, FTL, FURIN, FUT7, FXYD5, G6PD, GALK1, GAMT, GAPDH, GET3, GHDC, GLRX5, GMIP, GNB2, GOLGA4, GOLGA8M, GPAA1, GPI, GPS1, GPS2, GPX1, GPX4, GRINA, GRK6, GRN, GRWD1, GSTP1, GTF3C5, H1-10, H2AX, HAGHL, HCFC1R1, HDGFL2, HES6, HIGD2A, HMG20B, HMGA1, HNRNPA0, HPD, HSD17B10, HSPB1, HSPBP1, ID1, IDH2, IDH3G, IFI6, IFRD2, IGFBP2, IGFLR1, IKBKG, IMP3, IMPDH1, INF2, INHBA, INTS1, INTS5, IPO4, IRF2BP1, IRX3, ISOC2, ITGB2, ITGB7, ITM2C, ITPK1, JMJD4, JMJD8, JSRP1, KCNE5, KEAP1, KIAA0930, KIAA2013, KIF14, KIF20B, KLHDC3, KNL1, KNTC1, KXD1, LAGE3, LAMA5, LAMTOR1, LAMTOR2, LGALS9, LIMD2, LMAN2, LMBRD2, LMNA, LONP1, LRFN4, LRP3, LRP5, LRPAP1, LTC4S, LY6E, LYL1, LYPLA2, MAD2L2, MAF1, MAN2B1, MAP1S, MAP2K2, MAP3K11, MARCKSL1, MATK, MAZ, MBD3, MCAT, MCM2, MCM5, MDH2, MED13, MED25, MEN1, MEPCE, METRN, METTL26, MFNG, MICALL1, MIF, MIIP, MLC1, MLF2, MLST8, MMP24OS, MOSPD3, MPG, MPHOSPH9, MRPL12, MRPL23, MRPL28, MRPL34, MRPL37, MRPL38, MRPL4, MRPL41, MRPS2, MRPS24, MRPS26, MRPS34, MYBL2, MYC, MYDGF, MZT2A, MZT2B, NAA10, NAPA, NAPRT, NAXE, NCDN, NCLN, NDUFA11, NDUFAF3, NDUFAF8, NDUFB10, NDUFB11, NDUFS6, NDUFS7, NDUFS8, NDUFV1, NFATC1, NHERF1, NHP2, NICOL1, NIPBL, NKD2, NME3, NMRAL1, NOC4L, NOP53, NPIPB5, NPM3, NPRL3, NR1H2, NR2C2AP, NR2F6, NRGN, NRROS, NSMF, NSUN5, NT5DC2, NUDT16L1, OAZ1, OGFR, OVCA2, PAF1, PAFAH1B3, PANK3, PARP14, PDLIM1, PEMT, PEPD, PES1, PFKL, PFN1, PGAP6, PGD, PGLS, PHPT1, PIGT, PIK3C2A, PIK3R2, PIN1, PINK1, PITX1, PKM, PKN1, PLD3, PLD4, PLIN3, PLPPR2, PLPPR3, PNPLA2, PODXL2, POLD2, POLDIP2, POLR2E, POLR2I, POLR2L, POLR3H, POLRMT, POP7, PPDPF, PPP1CA, PPP1R14B, PPP1R27, PPP2R1A, PPP4C, PRDX2, PRMT1, PRMT7, PRPF19, PRPF31, PRPF6, PRR19, PRSS57, PRTN3, PSMB10, PSMB6, PSMD3, PSMF1, PTAR1, PTGES2, PTPRC, PUF60, PWP2, PWWP2B, PYCARD, PYCR3, QSOX1, QTRT1, R3HDM4, RAB11B, RAB1B, RAB34, RAB5C, RABL6, RAC2, RALY, RAVER1, RB1CC1, RBM38, RBM42, RCC1L, REEP6, RELA, RESF1, REX1BD, REXO4, RFXANK, RGS19, RHOG, RHOT2, RIN1, RMND5B, RNASEH2A, RNASEK, RNF126, RNF187, RNF26, RNF40, RNH1, RNPEPL1, RPL13, RPL18, RPL18A, RPL28, RPL36, RPL7A, RPL8, RPLP1, RPP25, RPS15, RPS2, RPS6KA4, RPUSD1, RUVBL2, S100A4, SAMD9, SCAF1, SCAND1, SCAP, SCO2, SCRIB, SCYL1, SDF2L1, SELENOH, SF3A2, SGO2, SGTA, SH3BGRL3, SH3GL1, SHARPIN, SHKBP1, SHMT2, SIPA1, SLC19A1, SLC25A1, SLC25A10, SLC25A11, SLC25A39, SLC2A4RG, SLC33A2, SLC35A4, SLC35C1, SLC38A5, SLC39A3, SLC39A4, SLC52A2, SLC66A2, SLC75A1, SLX9, SMARCB1, SMPD4, SNAP47, SNAPC2, SNRPA, SNRPB, SNRPN, SNURF, SORBS3, SPI1, SRM, SSBP4, SSNA1, STAT1, STUB1, STXBP2, SUSD3, SYNGR2, TAGLN2, TAX1BP3, TBCB, TBL3, TECR, TELO2, TESC, TGFB1, THAP4, THEM6, THOP1, TIGD5, TIMM13, TIMP1, TK1, TKT, TLE5, TMED9, TMEM102, TMEM109, TMEM160, TMEM250, TMSB10, TOLLIP, TOMM34, TOMM40, TOR2A, TP53, TRABD, TRAPPC1, TRAPPC5, TRIM28, TRMT2A, TRPM4, TSPO, TSR3, TST, TTC14, TTLL12, TUBA4A, TUBB4B, TUBG1, TUFM, TWF2, TYMP, UBE2M, UBE2S, UBN2, UBXN1, UBXN11, UCP2, UNC13D, UNC93B1, UQCRC1, URGCP-MRPS24, URM1, VAC14, VASP, VAT1, VPS28, VPS51, VSIR, WAS, WASHC4, WBP2, WDR18, WDR83OS, XAB2, XAF1, YDJC, YIF1B, ZDHHC12, ZNF107, ZNF117, ZNF148, ZNF24, ZNF292, ZNF296, ZNF385A, ZNF428, ZNF431, ZNF518A, ZNF598, ZNF638, ZNF714, ZNF771, ZNF787, ZNF791, ZNRD2, ZYX

Column: 41467_2023_37381_MOESM11_ESM.xlsx-pathway_gene_lists_in_FLT3i-res-Supplementary_Data_10
Caption: upregulated in the drug-resistant group among all transcription factor pathways (Fig. 9B-C, Supplementary Data **10**)  Supplementary Data 10
Genes (566): AADAT, ABCA7, ABCD1, ABO, ACE, ACP5, ACTL10, ACVRL1, ADAMDEC1, ADAP2, ADD3, ADGRE3, ADM, ADRB3, AGTRAP, AHNAK2, AKAP17A, AKAP7, ALDH1A2, ALPL, AMIGO2, ANKRD34B, ANKS6, ANTKMT, AP1S2, APCDD1, APLP2, APOBEC3A, APOBR, APOL1, AQP9, ARAP3, ARHGEF10L, ARHGEF11, ARSB, ASAH1, ASB9, ASGR2, ASRGL1, ATP10A, ATP1A3, BATF2, BCL6, BLVRB, BMP2, BMP8B, BPI, BRI3, BRSK2, BST1, C19orf38, C1QA, C5AR1, C5AR2, C9orf72, CAMK1, CARD14, CCL2, CCL24, CCL7, CCNJL, CCR1, CCR2, CCR3, CCR5, CD101, CD14, CD163, CD163L1, CD180, CD1A, CD1B, CD1C, CD1D, CD1E, CD207, CD226, CD300C, CD300E, CD300LB, CD4, CD63, CDA, CDC42EP1, CDCP1, CEACAM1, CEACAM3, CEACAM4, CEACAM5, CEACAM6, CEACAM8, CEBPB, CEBPD, CEBPE, CES1, CES3, CFAP161, CFI, CFP, CHI3L1, CHIC1, CHST15, CISH, CITED2, CLEC10A, CLEC12B, CLEC1A, CLEC4A, CLEC4D, CLEC4E, CLEC4F, CLEC4G, CLEC5A, CLEC7A, CLSTN3, CLTCL1, CNTNAP2, COL4A2, COL8A2, COLEC12, COMMD9, COMP, CORO2A, CPED1, CPM, CPNE5, CRABP1, CRACDL, CRISPLD2, CROCC2, CSGALNACT1, CTBS, CTSB, CTSD, CTSL, CTSS, CTSZ, CUX2, CX3CR1, CXCL16, CYBA, CYBB, CYP1B1, CYP27A1, CYP4F3, CYRIA, DAGLA, DEPP1, DEXI, DHRS3, DNM3, DOK4, DPF1, DSP, DUSP6, EGR2, ELOVL3, ELOVL7, EMP2, ENHO, ENPP2, EPAS1, EPB41L1, EPB41L3, EPS8, ESR2, EVI5, FAM114A1, FAM151B, FAM20A, FAM20C, FBLN2, FBN2, FBP1, FCAR, FCER1G, FCGRT, FCHO2, FCN1, FFAR2, FGD4, FGF17, FGF2, FGL2, FILIP1, FLVCR2, FMN1, FNIP2, FOLR2, FOLR3, FPR1, FPR2, FRAT1, FRAT2, FTL, FUCA1, FUCA2, FXYD6, G0S2, GAA, GALC, GASK1B, GCA, GCNT2, GGTA1, GIMAP1, GIMAP4, GNG2, GNS, GOLGA7B, GPA33, GPBAR1, GPNMB, GPR34, GPR75, GPR82, GRN, GSTM1, GUSB, GZMK, H1-3, H1-4, H1-5, H2AC12, H2AC4, H2BC5, H3C2, HAUS4, HCK, HCST, HDAC9, HEXB, HIC1, HK3, HMOX1, HORMAD1, HP, HPGD, HPGDS, HRH1, HTR7, HTRA4, ID1, ID2, IFI30, IGFLR1, IGSF6, IL10RA, IL17RA, IL1R1, IL1RN, IL27, IL31RA, IL7R, INHBA, ITGA3, ITGA7, ITGAM, ITGAX, ITGB2, ITM2B, JAM3, JAML, JAZF1, KCNA2, KCNE1, KCNE5, KCNH3, KCNJ15, KCNQ1, KCNQ5, KCTD12, KIF17, KIF3A, KLF4, KREMEN1, LAG3, LAMB3, LFNG, LGALS2, LILRA5, LILRA6, LILRB3, LILRB4, LIPH, LIPN, LMO7, LONRF3, LPAR1, LPIN1, LRIG1, LRP1, LRP11, LRPAP1, LRRC25, LYNX1, LYST, LYZ, MAFB, MAN1A1, MAN1C1, MANEAL, MAP3K6, MAPK12, MARCO, MCEMP1, MCF2L2, MCOLN1, MEFV, MEGF9, MET, MFAP2, MGAT1, MICAL3, MLXIPL, MMP12, MMP25, MMP8, MMP9, MNDA, MOCOS, MPEG1, MPP3, MRAS, MRC1, MS4A4A, MSR1, MSRB1, MTMR11, MYBPH, MYLK2, MYO1F, MYO7A, NAGA, NAIP, NCAM2, NCEH1, NCF2, NFAM1, NHS, NHSL2, NIBAN2, NINJ1, NLRC4, NLRP12, NMUR1, NOD2, NOG, NPBWR1, NPC2, NPL, NPR2, NRG1, NRP1, NRROS, NXPH3, OAZ1, OGDHL, OGFRL1, OLIG1, OLR1, OSCAR, OTOA, OTOF, OTUD1, OTULINL, P2RY13, P2RY2, P2RY6, PADI2, PALLD, PAPSS2, PAQR5, PAWR, PDE4C, PDE9A, PDK4, PELI3, PID1, PILRA, PKIB, PLA2G7, PLAAT4, PLBD1, PLD3, PLD4, PLEKHG3, PLPP1, PMP22, PNPLA1, PPARG, PPP1R16B, PRG4, PRKCA, PRKD1, PRRG4, PSAP, PTAFR, PTPRO, QPCT, RAB11FIP5, RAB20, RAB3IL1, RABGAP1, RAMP1, RAPGEF2, RASAL1, RASL10B, RASSF4, RBP7, RCN3, RENBP, RETN, RGL3, RGMA, RGS19, RGS2, RIN1, RMDN2, RNASE1, RNF166, RNF212, RNH1, RPH3A, RPL41, RTL5, RXFP2, S100A11, S100A12, S100A16, S100A4, S100A6, S100A8, S100A9, S100B, S100P, S1PR3, SAC3D1, SACK1F, SACK1G, SAMD10, SAMD12, SAMHD1, SAT1, SCN4B, SCUBE1, SDC2, SECTM1, SEMA6B, SERPINA1, SERPINB2, SGK1, SGPP2, SIGLEC1, SIGLEC11, SIGLEC16, SIGLEC5, SIGLEC7, SIGLEC9, SIPA1L2, SIRPA, SIRPB1, SIRPD, SLAMF1, SLC11A1, SLC16A14, SLC16A3, SLC22A31, SLC22A4, SLC25A24, SLC26A11, SLC31A2, SLC35G2, SLC37A2, SLC44A1, SLC46A2, SLC49A4, SLC4A3, SLC66A3, SLC6A12, SLC8A1, SLCO4C1, SLPI, SMARCD1, SMPDL3A, SNX18, SOWAHC, SOWAHD, SPATS2, SPI1, SPIDR, SPP1, ST6GALNAC2, ST6GALNAC3, STAC, STAG3, STEAP4, STK33, SULF2, SUMF1, TASL, TBC1D2, TBC1D9, TCIRG1, TDRD6, TGFBI, TGM2, THBD, THBS4, TIFAB, TIMP1, TIMP4, TIPE2, TLDC2, TLR5, TLR8, TMEM107, TMEM150B, TMEM160, TMEM170B, TMEM176A, TMEM176B, TMIGD3, TNFAIP6, TNFSF12, TNFSF4, TNFSF8, TNNI2, TNNT1, TP73, TPM4, TRANK1, TREM2, TREML2, TRIM36, TRNP1, TRPS1, TRPV4, TSKS, TSPAN14, TUSC1, TYROBP, UBE2D1, UBTD1, UBXN10, ULK2, UNC5A, UPP1, VAMP8, VCAN, VGLL3, VSIG4, VSTM1, WLS, WNT6, ZBTB32, ZCCHC24, ZDHHC19, ZEB1, ZMYND15, ZNF107, ZNF366, ZNF467, ZNF512B, ZNF524, ZNF703
